Paper: PMC7066904
Source: Rummagene, which extracts columns of genes from supplementary tables. Genes are given as human symbols even where the study used another organism, and not in the table's order.

Column: aging-12-102817-s005..xlsx-ImmuneDiff-Supplementary_Table_3_Differentially_expressed_genes_selected_based_on_immune_and_stromal_scores
Caption: identify the immune-related and stromal-related genes, differential analysis by using “limma” package was performed (**Supplementary Table 3**)
Genes (709): AARD, ABCD2, ABI3, ACAP1, ACKR1, ACP5, ADAM21, ADAMDEC1, ADAMTS3, ADAP2, ADGRE1, ADH1B, ADRA1B, AGAP2, AIF1, AIM2, ALK, ALOX5AP, ANGPTL7, ANXA10, AOAH, APBB1IP, APOBEC3D, APOBEC3G, APOBEC3H, APOBR, APOC1, APOC2, APOD, APOE, APOL1, APOL3, AQP4, ARC, ARHGAP15, ARHGAP25, ARHGAP30, ARHGAP36, ARHGAP9, ARHGDIB, ARL11, ARRDC5, ARX, ASGR2, ASXL3, BATF, BATF2, BCL2A1, BHLHE22, BIN2, BLK, BMP3, BMPER, BTBD17, BTK, C11orf21, C16orf54, C1QA, C1QB, C1QC, C1QL1, C1QL4, C1S, C1orf162, C2, C3AR1, CACNA2D2, CACNB4, CALCB, CALHM6, CAMKV, CARD16, CARTPT, CASP1, CASP5, CCKBR, CCL13, CCL14, CCL17, CCL18, CCL19, CCL21, CCL23, CCL25, CCL3, CCL3L1, CCL4, CCL4L2, CCL5, CCL8, CCR1, CCR2, CCR4, CCR5, CCR7, CCR8, CCRL2, CD14, CD163, CD180, CD19, CD1A, CD1B, CD1C, CD1D, CD1E, CD2, CD200R1, CD209, CD244, CD247, CD27, CD274, CD28, CD300A, CD300C, CD300E, CD300LB, CD300LF, CD33, CD37, CD38, CD3D, CD3E, CD3G, CD4, CD40LG, CD48, CD5, CD52, CD53, CD6, CD68, CD7, CD72, CD74, CD79A, CD79B, CD80, CD84, CD86, CD8A, CD8B, CD96, CEACAM3, CEACAM4, CEACAM7, CERS3, CFD, CGA, CHGA, CHI3L2, CHIT1, CHRNA9, CIITA, CLDN19, CLDN6, CLDN9, CLEC10A, CLEC12A, CLEC2B, CLEC4A, CLEC4E, CLEC7A, CMKLR1, CNMD, CNTFR, COL25A1, COL9A3, CORO1A, COXFA4L3, CPA5, CPNE5, CRABP1, CRTAM, CSF1R, CSF2RA, CSF2RB, CST2, CST7, CSTA, CTLA4, CTSE, CTSS, CTSW, CTXND1, CX3CR1, CXCL10, CXCL11, CXCL13, CXCL5, CXCL9, CXCR1, CXCR2, CXCR3, CXCR6, CXorf65, CYBB, CYTH4, CYTIP, DAB1, DDX25, DIRAS3, DLK1, DLX1, DLX2, DOCK2, DOK2, DPEP1, DPEP2, DPYSL5, DTNA, DUSP9, EBI3, EGFL6, ELOVL2, EMP3, EOMES, EPHA8, EPSTI1, ERAS, ERVW-1, ETV7, EVI2A, EVI2B, EYA1, EYA4, FADS6, FAM177B, FAM78A, FASLG, FBN2, FBN3, FCER1A, FCER1G, FCER2, FCGR1A, FCGR2A, FCGR2B, FCGR3A, FCGR3B, FCMR, FCN1, FCRL2, FCRL3, FCRL5, FCRLA, FDCSP, FERMT3, FFAR2, FGD2, FGL2, FGR, FLG, FMNL1, FNDC5, FOLR2, FOXI3, FOXP3, FPR1, FPR3, FREM3, FUT7, FYB1, GAB3, GABRG3, GABRQ, GAL3ST3, GAPT, GBP1, GBP2, GBP4, GBP5, GBX1, GCGR, GCK, GDF3, GDF6, GFAP, GFI1, GIMAP1, GIMAP2, GIMAP4, GIMAP5, GIMAP6, GIMAP7, GIMAP8, GLP1R, GMFG, GNG13, GNGT2, GNLY, GPC3, GPC5, GPR171, GPR174, GPR183, GPR25, GPR65, GPR84, GPSM3, GPX2, GRAP2, GYPC, GZMA, GZMB, GZMH, GZMK, GZMM, HAMP, HAVCR2, HCK, HCST, HIF3A, HK3, HLA-A, HLA-B, HLA-DMA, HLA-DOA, HLA-DOB, HLA-DPA1, HLA-DPB1, HLA-DQA1, HLA-DQA2, HLA-DQB1, HLA-DRA, HLA-DRB1, HLA-DRB5, HLA-F, HMGA2, HMOX1, HPR, HS3ST2, HSD11B1, HTR1E, HTRA4, ICAM3, ICOS, IDO1, IFFO1, IFNG, IGDCC3, IGF2BP1, IGFL2, IGLL1, IGLL5, IGSF6, IKZF1, IL10RA, IL11, IL12RB1, IL15RA, IL16, IL18BP, IL18RAP, IL2, IL21R, IL2RA, IL2RB, IL2RG, IL32, IL4I1, IL7R, IMPG1, INPP5D, IRF1, IRF4, IRF8, ISM2, ITGAD, ITGAL, ITGAM, ITGAX, ITGB2, ITK, JAML, JCHAIN, KANK4, KCNA3, KCNIP4, KCNJ4, KCNK2, KIAA1549L, KIR2DL4, KIRREL3, KLRB1, KLRC1, KLRC2, KLRD1, KRT36, KRT9, KYNU, LAG3, LAIR1, LAIR2, LAPTM5, LAT2, LAX1, LCK, LCN2, LCN6, LCP2, LGALS2, LGALS7B, LHX9, LILRA1, LILRA2, LILRA4, LILRA5, LILRA6, LILRB1, LILRB2, LILRB3, LILRB4, LILRB5, LIN28B, LRRC25, LRTM2, LSP1, LST1, LTA, LTB, LTF, LY86, LY9, LY96, LYL1, LYZ, MAP2, MAPK4, MARCO, MATK, MATN4, MCEMP1, MED12L, MEI1, MILR1, MMP12, MMP9, MNDA, MPEG1, MRC1, MS4A1, MS4A4A, MS4A6A, MS4A7, MSR1, MYO1F, MYO1G, MYOC, MYOD1, MYOZ1, MZB1, NCF1, NCF2, NCF4, NCKAP1L, NCR1, NCR3, NELL1, NEURL3, NKG7, NKX1-2, NKX6-1, NLGN1, NNMT, NOL4, NOS2, NPL, NPY, NTN3, NTNG1, NUGGC, NXPH4, NYAP1, OLFM4, OLR1, OR2I1, ORM1, OSCAR, OVGP1, P2RX1, P2RX7, P2RY10, P2RY12, P2RY13, P2RY8, PARP15, PAX2, PCDH8, PCDHB3, PDCD1, PDCD1LG2, PDCL2, PDZK1IP1, PEAK3, PIK3R5, PIK3R6, PLA2G2D, PLA2G4D, PLAAT4, PLAC8, PLCB2, PLD4, PLEK, PMCH, PNPLA5, POU2AF1, POU2F2, PPP1R16B, PRAM1, PRF1, PRKCB, PRRT4, PSMB10, PSMB9, PSTPIP1, PTCRA, PTPN22, PTPN7, PTPRC, PTPRD, PTPRH, PYHIN1, RAB37, RAC2, RALYL, RAMP3, RASAL3, RASGRP2, RCOR2, RCSD1, RETN, RGS1, RGS18, RGS7, RHOH, RIMS4, RNASE2, RNASE6, RRAD, S100B, S1PR4, SAA1, SAA2, SAA2-SAA4, SAA4, SAMSN1, SASH3, SCGB1D4, SCIMP, SCML4, SCUBE3, SELENOV, SELL, SELP, SELPLG, SEMA5B, SERPINA1, SERPINA4, SERPIND1, SERTM2, SFTA2, SH2D1A, SH2D1B, SH2D6, SH2D7, SIGLEC1, SIGLEC10, SIGLEC11, SIGLEC12, SIGLEC14, SIGLEC5, SIGLEC7, SIGLEC8, SIGLEC9, SIRPB1, SIRPB2, SIRPG, SIT1, SLA, SLA2, SLAMF1, SLAMF6, SLAMF7, SLAMF8, SLC15A3, SLC18A2, SLC26A7, SLC2A5, SLC37A2, SLC38A3, SLC38A4, SLC46A2, SLC5A5, SLC6A15, SLC7A10, SLC7A7, SLC9A3, SLCO2B1, SLFN12L, SLITRK2, SNX20, SOX11, SP140, SP9, SPI1, SPINK1, SPN, SPOCK3, SPSB4, SRGN, STAB1, STAC2, STAP1, STAT4, STX11, SUCNR1, SYT14, TAGAP, TAP1, TAS2R31, TASL, TBC1D10C, TBX20, TBX21, TCL1A, TCN1, TDO2, TESPA1, TET1, TFEC, THEMIS, TIFAB, TIGIT, TIMD4, TIPE2, TLR10, TLR7, TLR8, TM4SF4, TMC8, TMEFF1, TMEM100, TMEM150B, TMEM156, TMEM278, TMEM59L, TMIGD2, TMIGD3, TMSB15A, TNFRSF13B, TNFRSF17, TNFRSF1B, TNFRSF4, TNFRSF9, TNFSF13B, TNFSF14, TNIP3, TPSAB1, TPSB2, TRAF3IP3, TRAT1, TREM2, TRIM15, TRIM31, TRIM43, TRIM71, TRPM5, TRPV2, TULP1, TYMP, TYROBP, UBASH3A, UBD, UGT3A1, UGT3A2, UNC5C, UPK1A, UPK2, USH1G, UTS2, VAMP5, VAV1, VCAM1, VENTX, VNN2, VPREB3, VSIG4, VSIR, VTN, WAS, WDR17, XCL2, XCR1, ZAP70, ZBP1, ZBTB8B, ZC3H12D, ZCCHC12, ZFHX4, ZFP57, ZMAT4, ZNF114, ZNF460, ZNF683, ZNF730, ZNF98, ZSCAN23

Column: aging-12-102817-s005..xlsx-StromalDiff-gene
Caption: identify the immune-related and stromal-related genes, differential analysis by using “limma” package was performed (**Supplementary Table 3**)
Genes (730): A2M, ABCA6, ABCA8, ABCA9, ABCB1, ABCC9, ABCD2, ABI3, ACAP1, ACKR1, ACTA2, ACTC1, ACTG2, ACTL8, ADAM12, ADAMDEC1, ADAMTS12, ADAMTS2, ADAMTSL1, ADGRA2, ADGRE2, ADGRL4, ADH1B, ADRB3, AEBP1, AGAP2, AIF1, AIM2, AKT3, ALDH1A2, ALOX5AP, ANO4, AOAH, AOC3, APBB1IP, APOB, APOC1, APOC2, APOD, APOL3, AQP1, AQP4, ARHGAP15, ARHGAP20, ARHGAP36, ARHGAP9, ASGR2, ASPA, ASPN, ATP8B4, AXL, BATF, BCHE, BCL2A1, BGN, BHLHE22, BIN2, BLK, BMPER, BNIPL, BPIFA2, BTBD17, BTK, C11orf87, C11orf96, C16orf54, C1QA, C1QB, C1QC, C1QTNF1, C1QTNF7, C1S, C1orf162, C3AR1, C3orf70, C5orf46, C7, CACNA1G, CACNA1H, CACNA2D2, CADM3, CADPS, CALHM6, CAMK2A, CBLN4, CCBE1, CCDC80, CCL11, CCL14, CCL17, CCL18, CCL19, CCL2, CCL21, CCL23, CCL3, CCL3L1, CCL4, CCL4L2, CCL5, CCN4, CCR2, CCR4, CCR5, CCR7, CCR8, CCRL2, CD14, CD163, CD1B, CD1E, CD2, CD200R1, CD209, CD226, CD244, CD247, CD248, CD27, CD28, CD300C, CD300LB, CD300LF, CD33, CD37, CD38, CD3D, CD3E, CD3G, CD4, CD40LG, CD48, CD5, CD52, CD53, CD6, CD68, CD7, CD79A, CD80, CD84, CD86, CD8A, CD8B2, CD93, CD96, CDH11, CEACAM4, CHIT1, CHRDL2, CLDN2, CLDN5, CLEC10A, CLEC12A, CLEC14A, CLEC2B, CLEC3B, CLEC4E, CLMP, CMKLR1, CNN1, CNRIP1, CNTN4, COL10A1, COL11A1, COL15A1, COL1A1, COL1A2, COL3A1, COL5A1, COL5A2, COL6A2, COL6A3, COL8A1, COL9A3, CORO1A, COX7A1, CPA5, CPED1, CPZ, CR1, CRTAM, CSDC2, CSF1R, CSF2RB, CST7, CTLA4, CTSE, CTSG, CTSK, CTSW, CXCL11, CXCL12, CXCL13, CXCL9, CXCR1, CXCR3, CXCR6, CYBB, CYP1A2, CYP4F22, CYP7B1, CYSLTR2, CYTH4, CYTIP, DACT1, DACT3, DBH, DCN, DCSTAMP, DDC, DDR2, DES, DHH, DIO2, DIO3, DIPK1C, DIPK2B, DKK2, DMBT1, DMRT3, DNASE1L3, DOCK2, DOK2, DPEP1, DPEP2, DPP6, DPT, ECM1, ECM2, ECSCR, EDIL3, EDNRA, EHD2, ELANE, ELFN1, EMCN, EMILIN1, EOMES, EPHA8, EVI2A, EVI2B, F13A1, FADS6, FAM131B, FAP, FASLG, FAT3, FBN1, FCER1G, FCER2, FCGR1A, FCGR2A, FCGR2B, FCGR3A, FCN1, FCRL3, FCRL5, FCRLA, FDCSP, FERMT3, FGF1, FGF3, FGF7, FGL2, FGR, FHL1, FHL5, FILIP1L, FLI1, FLNC, FNDC1, FOLR2, FOXI3, FOXL2, FOXL2NB, FOXS1, FPR1, FPR2, FPR3, FREM3, FUT7, FYB1, GAPT, GBP5, GBX1, GCGR, GDF3, GDF7, GEM, GGT5, GIMAP1, GIMAP4, GIMAP5, GIMAP6, GIMAP7, GIMAP8, GJA4, GLI1, GLIPR1, GMFG, GNG13, GNGT2, GNLY, GPIHBP1, GPR171, GPR174, GPR18, GPR183, GPR22, GPR25, GPR34, GPR65, GPR68, GPR82, GPR84, GRAP2, GREM1, GRID1, GRP, GSTM5, GUCY1A2, GYPC, GZMA, GZMB, GZMH, GZMK, GZMM, HAMP, HAND2, HAVCR2, HCST, HIC1, HK3, HLA-DQA1, HLA-DQA2, HMX2, HOPX, HOXC13, HOXC5, HPDL, HPR, HSD11B1, HSPB3, HSPB7, HTRA3, HTRA4, ICAM3, ICOS, IFFO1, IFNG, IGLL1, IGLL5, IGSF1, IGSF6, IKZF1, IL10RA, IL12RB1, IL16, IL18RAP, IL21R, IL2RA, IL2RB, IL2RG, IL33R, IL7R, INHBA, INMT, IRAG1, IRF4, IRF8, ISLR, ITGA11, ITGA8, ITGAD, ITGAL, ITGAM, ITGB2, ITGBL1, ITIH2, ITK, JAML, JCHAIN, JPH2, JPH4, KANK3, KCNA3, KCNE4, KCNMB1, KCTD8, KIAA1210, KIAA1755, KIR2DL4, KLF2, KLHL4, KLRB1, KLRC1, KLRC2, KLRD1, KRT36, KRT71, KRTAP1-5, LAG3, LAIR1, LAMA2, LAPTM5, LAX1, LCK, LCN6, LCP2, LDB2, LEFTY2, LGALS7B, LGI4, LILRA1, LILRA4, LILRA5, LILRA6, LILRB1, LILRB2, LILRB3, LILRB4, LILRB5, LIPC, LMO1, LMOD1, LRRC15, LRRN4CL, LRRTM2, LRTM2, LSP1, LST1, LTA, LUM, LY86, LY9, LY96, LYZ, MAGEA8, MAMDC2, MARCO, MASP1, MCEMP1, MEDAG, MEF2C, MEI1, MEIS3, MESP2, MFAP4, MGP, MMP11, MMP13, MMP19, MMP28, MMP9, MMRN1, MNDA, MPEG1, MRC1, MRGPRF, MS4A1, MS4A2, MS4A4A, MS4A6A, MS4A7, MSC, MSR1, MSRB3, MUC7, MYCT1, MYH11, MYL2, MYL3, MYL9, MYLK, MYO1F, MYOC, MYOCD, MYOD1, MZB1, NCF1, NCF4, NCKAP1L, NCR3, NDN, NEFL, NEGR1, NEXN, NGB, NKG7, NOL4, NPTX1, NPW, NTM, NXPH3, ODAM, OGN, OLFML1, OLFML2B, OMD, OPRK1, OR2I1, OR51E2, OSCAR, P2RX1, P2RX7, P2RY10, P2RY12, P2RY13, P2RY14, P2RY8, PABPC5, PAGE4, PAMR1, PAPPA, PARP15, PAX2, PCDHGA12, PDCD1, PDCD1LG2, PDE2A, PDGFRB, PDLIM3, PEAK3, PHYHIP, PI15, PI16, PLA2G2D, PLA2G5, PLAC9, PLD4, PLEK, PLN, PLXNC1, PMCH, POSTN, POU2AF1, POU2F3, PPP1R12B, PPP1R16B, PPP1R1A, PRELP, PRF1, PRKCB, PRKG1, PRLHR, PROK1, PSTPIP1, PTCRA, PTGDR, PTGER1, PTGER3, PTGFR, PTGIR, PTGIS, PTPN7, PTPRC, PWWP3B, PYHIN1, RAMP1, RAMP3, RASAL3, RASGRP2, RASL12, RCSD1, REM1, RERG, RETN, RFTN1, RGS1, RGS18, RGS4, RGS9BP, RHOH, RORB, RSPO1, RUNX1T1, S100A3, S1PR4, SAMD3, SAMSN1, SASH3, SCGB1D4, SCIMP, SCML4, SCRG1, SELE, SELENOV, SELL, SELP, SELPLG, SERPINA11, SERPIND1, SERTM2, SEZ6L, SFRP4, SGCA, SGIP1, SH2D1A, SH2D3C, SHISAL1, SIGLEC1, SIGLEC10, SIGLEC11, SIGLEC12, SIGLEC14, SIGLEC7, SIGLEC8, SIGLEC9, SIRPB1, SIRPB2, SIRPG, SIT1, SLA, SLA2, SLAMF1, SLAMF6, SLAMF7, SLAMF8, SLC16A7, SLC22A3, SLC24A3, SLC39A5, SLC46A2, SLC7A3, SLCO2B1, SLFN12L, SNX20, SP140, SPARC, SPARCL1, SPI1, SPN, SPON2, SRGN, SRPX2, SSC5D, STAB1, STAP1, STMN2, STX11, SUCNR1, SULF1, SVEP1, SYNPO2, TAGAP, TAGLN, TAL1, TASL, TBX21, TCEAL6, TCEAL7, TCF21, TCF23, TCL1A, TDO2, TEK, TESPA1, TEX19, TFEC, THBD, THBS1, THBS2, THEMIS, TIFAB, TIGIT, TIMP3, TIPE2, TIPE3, TLR10, TLR7, TLR8, TMEM114, TMEM119, TMEM150B, TMEM156, TMEM200A, TMEM200B, TMEM204, TMEM215, TMIGD2, TNFRSF13B, TNFRSF17, TNFRSF4, TNFRSF9, TNFSF13B, TNFSF8, TNIP3, TNMD, TNXB, TPSAB1, TPSB2, TPSD1, TRAF3IP3, TRAT1, TRPC4, TRPM5, TRPV2, TSHZ3, TUBA3D, TWIST2, TYROBP, UBASH3A, UGT3A2, UNC5D, UPK1A, UPP2, UTS2, VAMP5, VCAM1, VGLL3, VIPR2, VPREB3, VSIG4, VTN, WAS, WFDC1, WIPF1, WNT2, XCL2, XCR1, XPNPEP2, ZAP70, ZBTB16, ZCCHC24, ZEB1, ZEB2, ZNF366, ZNF676, ZNF683
